Paper: PMC2928252
Gene lists read by software from the paper's tables and supplementary files (Rummagene). Names were converted to human gene symbols, whatever the organism studied; row order is not kept.

Column: v1.xml-Table_2-Genei
Genes (13): ATXN1, PRKAG2, ZNF75A, NUCB1, CAMK1D, CHMP7, EMP2, AGBL1, SH3BP5, FURIN, ELOC, DHCR7, PTPRG
